Gene lists read by software from the paper's tables and supplementary files (Rummagene). Names were converted to human gene symbols, whatever the organism studied; row order is not kept.

Genes (10): TNF, IL6, MMP3, JUN, ADAMTS4, MMP9, MMP1, MMP2, MMP13, BCL2
Column: dddt-14-1145.nxml--Gene
Caption: average value of the degree. Details of those 10 key targets are listed in **Table 2**  The Information About the Top 10 Key TargetsTNFMMP13IL6MMP3MMP1ADAMTS4MMP9JUNMMP2BCL2

Paper: PMC7083645
